Paper: PMC9874116
Source: Rummagene, which extracts columns of genes from supplementary tables. Genes are given as human symbols even where the study used another organism, and not in the table's order.

Column: Data_Sheet_1.docx-0-Genes; Data_Sheet_1.docx-4-Genes; fcvm-09-1044443.nxml--Genes
Caption: Among 20 DEGs with biological significance (**Supplementary Table 1**)  Click here for additional data file
Genes (20): ANKRD2, ASPN, CD163, CYP4B1, FCN3, FRZB, HBB, IL33R, LUM, LYVE1, MXRA5, MYOT, NPPA, PLA2G2A, S100A8, SERPINA3, SERPINE1, SFRP4, SLCO4A1, VSIG4
